Paper: PMC13540248
Gene lists read by software from the paper's tables and supplementary files (Rummagene). Names were converted to human gene symbols, whatever the organism studied; row order is not kept.

Column: NIHMS2187332-supplement-1.xlsx-Table_S1-Table_S1_Forward_and_reverse_sequences_of_IDT_primers_used_in_RT-PCR
Genes (8): AMH, DKK1, FOXL2, GATA4, LHX1, PAX2, RPL19, WT1

Column: NIHMS2187332-supplement-1.xlsx-Table_S3-Table_S3_Significantly_enriched_genes_1_5_fold_change_in_NPY_cells
Genes (139): ADAM12, ADAMTS1, ADAMTS9, ALCAM, ARID5B, ATP2B1, B2M, BAMBI, BMP5, BNC2, BST2, C1orf21, CACNA1C, CCDC80, CD99, CHST2, CHSY3, CLIP4, CNTN5, COL14A1, COL1A1, COL1A2, COL21A1, COL3A1, COL4A1, COL4A2, COL4A5, COL4A6, COL5A1, COL5A2, COL6A1, COL6A2, COL6A3, CPED1, CREB3L1, CYB5A, DCN, DLG2, EGFL6, EMP3, EPAS1, EPHA6, EPHA7, ERRFI1, EXT1, FAM110B, FAM114A1, FGFR2, FLRT2, FN1, FNDC3B, FREM1, FRZB, FTL, GABARAP, GADD45G, GREM2, GRIA1, H2AJ, HAND2, HAPLN1, HGF, HPSE2, HTR1E, IFITM2, IGFBP3, IL1RAPL1, IQGAP2, KCND2, KCNIP4, KCTD12, LBH, LIFR, LINGO2, LRFN5, LSAMP, LUM, MAGED2, MAGI2, MAML2, MAN1A1, MDGA2, MDK, MEIS1, MEIS2, MERTK, NPY, NQO1, NTRK2, OSBPL10, PALLD, PDGFRA, PGM5, PITX2, PKP2, PLPP3, PON2, POSTN, PRDM6, PRICKLE1, PRLR, PRR16, PRRX1, RAMP1, RBMS3, RGL1, RPS6KA5, RSPO2, RUNX1T1, S100A13, SAMD3, SDK1, SELENOM, SEMA6D, SERPINF1, SLIT2, SLN, SOX5, SOX6, SPARC, SRGAP2, SRGAP2B, SRGAP2C, SST, STC1, SYNE1, SYT10, TAX1BP1, TBX20, TGFBR3, TMEM200A, TPM1, TPST1, TPT1, UACA, UST, VCAN, ZEB2, ZFPM2

Column: NIHMS2187332-supplement-1.xlsx-Table_S4-Table_S4_Significantly_enriched_genes_1_5_fold_change_in_PWRN1_cells
Genes (104): ADAM12, ADAMTS1, ADAMTS12, ADAMTS20, ADAMTS9, ADGRL2, AHNAK, ALCAM, ANK3, ANKS1A, ANXA1, ARHGAP6, ASPH, BNC2, CACNA1C, CD99, CNTN5, COBLL1, COL1A1, COL1A2, COL21A1, COL3A1, COL4A1, COL4A2, COL4A5, COL5A1, COL6A1, COL6A2, CPED1, CYB5A, DCN, EPHA6, EPHA7, ERBB4, EXT1, FGFR2, FLRT2, FN1, FREM1, FTL, GAS7, GREM2, GRIP1, HAND1, HPSE2, HTR1E, IGFBP3, IL1RAPL1, KCNIP4, KCNMA1, KCNQ5, KRT19, KRT8, LBH, LGR4, LRFN5, LSAMP, LUM, MAGI2, MAN1A1, MEIS2, MERTK, NHERF1, NPY, PACS1, PALLD, PARVA, PCDH7, PDZRN3, PITX2, PKP2, PLPP3, POSTN, PRDM6, PRICKLE1, RALYL, RBMS3, RSPO2, S100A10, SAMD3, SAMD4A, SDK1, SEMA3A, SEMA6D, SIPA1L2, SLC4A8, SLIT2, SLIT3, SLN, SOX5, SOX6, SPARC, SST, SYNE1, TBX20, TGFBR3, TLN2, TMEM88, TPM1, TPST1, TSPAN5, VCAN, ZFPM2, ZMIZ1

Column: NIHMS2187332-supplement-1.xlsx-Table_S5-Table_S5_Genes_significantly_associated_with_pseudotime
Genes (1061): ABCF1, ABLIM1, ABO, ABRACL, ACOT7, ACOXL, ACSS3, ACTB, ACTG1, ADAM12, ADAMTS1, ADAMTS12, ADAMTS20, ADAMTS9, ADCY2, ADGRV1, ADISSP, ADM, AFG2A, AGAP1, AHNAK, AIF1L, AK4, AKAP12, AKAP19, ALCAM, ALDH1A2, ALK, ALPL, AMBRA1, ANK2, ANK3, ANLN, ANOS1, ANP32B, ANP32E, ANXA1, ANXA2, AP1M2, APELA, APLNR, APOO, APRT, AQP1, AQR, ARB2A, ARFGEF3, ARHGAP10, ARHGAP11B, ARHGAP26, ARHGAP28, ARHGAP29, ARHGAP42, ARHGAP6, ARID5B, ARL14EPL, ARL2, ARL6IP1, ARMC9, ARPC2, ASPH, ASPM, ASS1, ASXL3, ATAD2, ATG10, ATIC, ATP2B1, ATP5F1E, ATP5MC1, ATP5MC3, ATP7B, ATP8A2, ATXN1, AURKA, AURKAIP1, AURKB, AXIN2, BACH2, BAIAP2L1, BAMBI, BANF1, BCL2L12, BCL2L14, BEX2, BEX3, BIRC5, BLM, BNC2, BRCA1, BRD7, BRINP1, BRIP1, BST2, BTF3, BUB1, BUB1B, BUB3, C13orf42, C14orf39, CAB39, CACHD1, CACNA1C, CACNA1E, CACNA2D3, CACYBP, CADM2, CALN1, CBS, CCDC138, CCDC80, CCDC85A, CCDC85B, CCNB1, CCND1, CCSER1, CCT2, CCT3, CCT5, CCT6A, CCT7, CD24, CD63, CD9, CD99, CDC20, CDC25C, CDC6, CDCA2, CDCA3, CDCA5, CDCA7, CDCA7L, CDCA8, CDH1, CDH11, CDH12, CDH2, CDH4, CDK1, CDKN3, CDX1, CDX2, CECR2, CELF2, CENPE, CENPF, CENPH, CENPK, CENPU, CENPW, CENPX, CEP128, CFAP298, CFAP95, CHAF1A, CHEK1, CHORDC1, CHST11, CHST2, CHSY1, CHSY3, CIP2A, CIT, CKAP2, CKB, CKS1B, CKS2, CLDN11, CLDN6, CLDN7, CLEC4A, CLIP4, CLSPN, CLU, CNBP, CNIH4, CNMD, CNTN5, CNTNAP2, COBLL1, COL14A1, COL1A1, COL1A2, COL21A1, COL26A1, COL3A1, COL4A1, COL4A2, COL4A5, COL5A1, COL5A2, COL6A1, COL6A2, COL6A3, COLEC12, COMMD4, COPG2, CORIN, COX5A, COX6A1, COX7C, COXFA4, CPED1, CRABP1, CRB2, CREB3L1, CRYAB, CSE1L, CSF1R, CSMD2, CTSC, CUX1, CUX2, CXCR4, CYB5A, CYCS, CYP2S1, DACH1, DAD1, DAPK1, DBF4, DBI, DBNDD1, DCAF13, DCLK1, DCN, DDX10, DDX21, DDX39A, DDX46, DEFB107B, DEK, DEPDC1B, DGKI, DHCR24, DHFR, DIAPH3, DKC1, DKK1, DLGAP1, DLGAP5, DLL3, DMKN, DNAJA1, DNMT1, DNMT3B, DOCK3, DOCK4, DPPA4, DPYSL3, DRD2, DSC3, DSP, DTL, DTNA, DTWD2, DTYMK, DUT, DYNLL1, ECT2, EDIL3, EEF1A1, EEF1B2, EEF1E1, EEF1G, EEPD1, EGFL6, EGFLAM, EIF1, EIF1AX, EIF3A, EIF3K, EIF4A1, EIF5AL1, EIF6, EMC6, EMP3, ENO1, ENY2, EPAS1, EPB41L2, EPCAM, EPHA1, EPHA4, EPHA5, EPHA6, EPHA7, ERBB4, ERC2, ERRFI1, ESRP1, ETV1, EXOSC3, EXT1, EZH2, EZR, F11R, FABP5, FAF1, FAM110B, FAM114A1, FAM124A, FAM169A, FAM174B, FASN, FAT3, FBN1, FBN2, FBXO5, FGD4, FGF17, FGFR1, FGFR2, FLRT2, FMN1, FN1, FNDC3B, FRAS1, FREM1, FRZB, FSCN1, FTL, FZD10, FZD5, G3BP1, GABARAP, GABARAPL1, GABRB3, GAD1, GADD45G, GADD45GIP1, GALNT13, GALNT17, GAREM1, GAS7, GATA6, GCSH, GGCT, GHR, GINS1, GINS2, GIPC1, GLB1L3, GLT8D2, GLTP, GMDS, GMNN, GNGT1, GPATCH4, GPC3, GPC4, GPC6, GPR176, GREB1L, GREM2, GRHL2, GRIA1, GRID2, GRIP1, GSTP1, GTSE1, GULP1, H1-2, H1-3, H1-4, H1-5, H2AC13, H2AC14, H2AJ, H2AZ1, H3-3A, H3-3B, H4C3, HAND1, HAND2, HDDC2, HELLS, HES3, HESX1, HGF, HINT1, HMGA1, HMGB1, HMGB2, HMGB3, HMGN1, HMGN2, HMMR, HNRNPA1L2, HNRNPA1L3, HNRNPA2B1, HNRNPD, HNRNPF, HNRNPU, HOXA1, HOXB1, HPSE2, HS3ST4, HSBP1, HSP90AA1, HSP90AB1, HSPA4, HSPA4L, HSPA8, HSPA9, HSPD1, HSPH1, HTR1E, HTR2C, HUNK, HYCC2, ID2, ID3, IFITM2, IFT57, IGFBP3, IL17RD, IL1RAPL1, IL6ST, ILF2, ILF3, IPO5, ISM1, ITGAE, ITPR1, JMJD1C, JMY, JPT1, KANSL1, KANTR, KAZN, KCND2, KCNG3, KCNIP4, KCNMA1, KCNT2, KCTD12, KCTD8, KDR, KHDRBS2, KHDRBS3, KIAA0825, KIAA1671, KIF11, KIF14, KIF18A, KIF18B, KIF1A, KIF20B, KIF23, KIF26B, KIF4A, KIF5C, KLHDC8A, KLKB1, KNL1, KPNA2, KPNB1, KRT19, KRT8, KRTCAP3, KSR1, L1TD1, LAPTM4B, LARGE2, LBH, LDHA, LDHB, LDLRAD3, LEF1, LGR4, LGR5, LIFR, LIN28A, LMNB1, LNPEP, LOC102724560, LOC102724594, LPP, LRCH3, LRFN5, LRIG1, LRPPRC, LSM2, LSM3, LSM4, LSM5, LSM6, LSM7, LUM, LYAR, MAD2L1, MAD2L2, MAGI1, MAGI2, MAGOH, MAN1A1, MAP3K13, MAP7, MARCKSL1, MBD5, MBNL2, MCM10, MCM3, MCM4, MCM5, MCM6, MCM7, MDK, MECOM, MED13L, MEI4, MEIS1, MEIS2, MELK, MERTK, MGAT4C, MGST1, MGST2, MIS18BP1, MIX23, MIXL1, MKI67, MLH1, MLLT3, MND1, MORC4, MPP1, MRC2, MRPL11, MRPL12, MRPL13, MRPL15, MRPL18, MRPL21, MRPL23, MRPS12, MRPS15, MRPS23, MRPS24, MRPS26, MRTO4, MSGN1, MSH2, MSRB3, MSX1, MT-CO2, MT-ND1, MT-ND2, MT-ND4, MT-ND5, MT1E, MT1F, MT1G, MT1H, MT1M, MT1X, MT2A, MTAP, MTHFD1L, MYBL2, MYOF, NACA, NAE1, NALF1, NANOG, NANOGP8, NASP, NBEAL1, NCAPG, NDC1, NDC80, NDRG2, NDUFAF4, NDUFAF8, NDUFB10, NDUFS5, NEK5, NEURL1B, NFAT5, NHERF1, NHS, NHSL1, NID2, NKD1, NME1, NME2, NMRK2, NOL7, NOLC1, NOP10, NOP56, NOPCHAP1, NOTUM, NPIPB13, NPIPB3, NPIPB4, NPIPB5, NPM1, NPM3, NPY, NQO1, NQO2, NR6A1, NRG3, NRP1, NRXN1, NSD2, NSF, NTHL1, NTM, NTRK2, NTS, NUCKS1, NUCLEOLIN, NUDC, NUDCD3, NUDT1, NUSAP1, OCIAD2, ODC1, ORC6, OSBPL10, OTX2, P3H2, PACS1, PAG1, PAICS, PAK1IP1, PAK3, PALLD, PALM2AKAP2, PAM16, PARD6B, PARK7, PARP1, PARVA, PATJ, PAWR, PCDH1, PCDH11X, PCLAF, PCNA, PCNP, PDCD5, PDE3B, PDE4D, PDGFRA, PDZRN3, PEBP1, PGAM1, PGM5, PGRMC1, PHF5A, PIGK, PIM2, PIMREG, PITX1, PITX2, PKM, PKP2, PKP4, PLAAT3, PLCH1, PLD5, PLEKHA7, PLEKHJ1, PLP1, PLPP2, PLPP3, PLXNA2, PLXNA4, PMAIP1, PNPLA8, PODXL, POLR3G, POMP, PON2, POP7, POSTN, PPA1, PPDPF, PPIA, PPM1E, PPM1G, PPM1H, PPP1R12B, PPP1R9A, PPP2R2B, PRDM14, PRDM6, PREX1, PRICKLE1, PRKDC, PRKG1, PRLR, PRMT1, PRR11, PRRX1, PRTG, PSAT1, PSMA2, PSMA6, PSMA7, PSMA8, PSMB1, PSMB2, PSMB3, PSMB5, PSMG4, PTGES3, PTMA, PTPRZ1, PUS7, RAB25, RAB31, RACK1, RALYL, RAMP1, RAN, RANBP1, RAP1GAP2, RAPGEF5, RASGRP2, RASGRP3, RBFOX1, RBFOX2, RBM47, RBMS3, RCC1, RERE, RFC3, RFC4, RGL1, RGS4, RGS7, RHOH, RICTOR, RIMS2, RIPOR2, RND2, RNF220, RNPS1, ROR1, RPA3, RPL10A, RPL11, RPL12, RPL13, RPL13A, RPL14, RPL18, RPL18A, RPL19, RPL22, RPL22L1, RPL23, RPL24, RPL27, RPL27A, RPL28, RPL29, RPL3, RPL31, RPL34, RPL36, RPL36A, RPL36AL, RPL37, RPL37A, RPL38, RPL39, RPL39L, RPL4, RPL41, RPL6, RPL7, RPL7A, RPL8, RPL9, RPLP0, RPLP1, RPLP2, RPS11, RPS12, RPS13, RPS14, RPS15, RPS15A, RPS16, RPS17, RPS18, RPS19, RPS19BP1, RPS2, RPS20, RPS21, RPS24, RPS27, RPS27A, RPS28, RPS29, RPS3, RPS5, RPS6, RPS6KA5, RPS7, RPS8, RPS9, RPSA, RRM2, RRP1B, RSL1D1, RSPO2, RUNX1T1, RUVBL1, RYR1, RYR2, S100A10, S100A13, SAE1, SALL1, SALL4, SAMD3, SAMD4A, SCNN1A, SDK1, SEC24D, SEC61B, SEC61G, SELENOH, SELENOM, SELENOW, SEMA3A, SEMA3E, SEMA6D, SEPHS1, SEPTIN7, SERBP1, SERF2, SERPINF1, SET, SEZ6L, SF3A3, SFRP1, SFRP2, SGCD, SGO2, SH3RF2, SHANK2, SHISA2, SHISA6, SHISA9, SHISAL2B, SIK3, SINHCAF, SIPA1L1, SIPA1L2, SIVA1, SKA3, SKAP2, SLC16A1, SLC25A13, SLC25A3, SLC25A4, SLC2A3, SLC35F1, SLC38A1, SLC39A8, SLC44A5, SLC4A8, SLC7A8, SLC8A3, SLCO2A1, SLIRP, SLIT2, SLIT3, SLN, SMARCA4, SMARCC1, SMC1A, SMC2, SMC3, SMC4, SMC6, SMOC1, SMS, SNAI2, SNRNP40, SNRPA1, SNRPB, SNRPD1, SNRPE, SNRPF, SNRPG, SNTB1, SNTG2, SORBS2, SORL1, SOX5, SOX6, SPARC, SPC25, SPINT1, SRGAP2, SRGAP2B, SRGAP2C, SRP14, SRP9, SRPK1, SRRM1, SRSF3, SRSF7, SSBP1, SST, ST3GAL1, ST6GAL1, ST6GALNAC3, ST6GALNAC5, ST8SIA6, STAG1, STC1, STEAP1B, STIP1, STMN1, STOML2, STX3, SUB1, SUPT16H, SVIL, SYN3, SYNE1, SYNE4, SYT1, SYT10, SYT6, TACC3, TAOK3, TAX1BP1, TBX20, TBX6, TBXT, TCF12, TCF4, TCHP, TDRP, TEAD1, TENM1, TENM3, TENM4, TENT5B, TERF1, TFAM, TGFBR3, THSD4, TIAM1, TIMM10, TIMM13, TIMM50, TIMM8A, TINCR, TJP2, TLL2, TLN2, TM7SF2, TMEM132B, TMEM132C, TMEM132D, TMEM141, TMEM160, TMEM163, TMEM178B, TMEM200A, TMEM88, TMPO, TMSB15A, TMSB4X, TNFRSF11B, TNFRSF12A, TNNI1, TNNI3, TNNT2, TNS1, TOMM22, TOMM5, TOMM6, TOP2A, TOX, TPD52, TPI1, TPM1, TPM3, TPST1, TPST2, TPX2, TRIM28, TRIM71, TRMT9B, TRPC6, TRPM3, TSPAN5, TSPAN9, TSTD1, TTC28, TTC29, TTC3, TTC39B, TTK, TUBB, TUBB2A, TUBB2B, TUBB3, TXN, TXNDC17, U2AF1, UACA, UBE2C, UBE2N, UBE2T, UNC13A, UNC5C, UNC5D, UQCRH, UQCRHL, USP1, USP44, UST, VAMP8, VASH2, VCAN, VDAC1, VIM, VRK1, VRTN, WDFY3, WDHD1, WDR41, WDR47, WFDC2, WNT5A, WWC2, WWOX, XRCC5, XRCC6, XTBD1, YAP1, YBX1, YWHAB, ZEB2, ZFP42, ZFPM2, ZIC2, ZMAT4, ZMIZ1, ZNF286A, ZNF704, ZNF730, ZNRF3, ZSCAN10, ZWINT
